Paper: PMC10265542
Gene lists read by software from the paper's tables and supplementary files (Rummagene). Names were converted to human gene symbols, whatever the organism studied; row order is not kept.

Column: supplementary_table_2.csv--SYMBOL
Caption: SUPPLEMENTARY TABLE 2
Genes (1940): OGFR DNAH9 REG1B MGAM UBA3 STAB2 MAPRE2 ENKUR PLOD3 MUC12 DTX3 ADCY8 ARID3B RAD51D MSL2 ARLN KCNT1 CNNM1 SIRT3 USP6 IKBKB HDAC4 ASS1 H2BC21 PFKM SMARCA4 FBLN1 FXR1 MFAP3L OR1S1 SBF2 LZTS2 CACNA1S PHLDB1 SERPIND1 MYO1H GCC1 PDGFA METTL22 ALMS1 SNRPD3 NKAPD1 INPPL1 NBEAL2 RAD54B UNC45B VAX1 SLC4A11 TPO ERCC5 TSPAN17 SERHL2 C8A HEPHL1 ZBTB49 USP35 SPON1 ZNF746 DDX55 GRIN2B PCDHGC5 GPR143 PCDH10 RNF170 DESI1 LILRB3 FSHR TTF1 TRIM49D1 RIPOR3 HMGB3 UBR2 CEP162 CARMIL3 CHRAC1 ERO1B GANAB PAK5 CEP164 SLC26A9 PACRG UBN1 FGD1 HLA-DQA1 GPS2 TICRR HOXB6 CDK19 KIF14 WASHC5 ATXN1 FAM81A ZNF628 IL9R ZNF729 MMP17 FANCB PGS1 RBM6 HERC2 CABIN1 PAPOLG AP2A1 GPR132 VPS9D1 VEGFD SCPEP1 PTPN20 CHRNG FN1 EGR2 PLPBP TUBGCP4 OBSCN TRAPPC4 OR4K15 C5 UBTF ACE OR4E2 SMC3 DSP GOLIM4 SHISA6 DYNC1LI1 SMOC1 SF3A1 JADE2 TMTC3 FES ATP1A3 CHPF ABLIM1 ARMC5 AP4M1 LIPG HPSE THSD7B AFAP1L2 PCSK5 GSTM2 SPRY1 KBTBD13 SAR1B IGFN1 IDS COL14A1 B3GNT4 VWF PTGES GDF7 UQCC5 OR56A3 SLC4A8 RANBP10 ABCC11 PLEKHH1 PAPOLA IRAK1BP1 XKR5 MTRR OR13C8 MASP1 CDK2AP2 SNX16 TLR8 EHMT2 LRPPRC COG8 LRP1B SPC24 BMP2K MROH9 XKR8 SEC23IP POLQ SPATS2 PRCC LRP4 DEPDC1B MKRN3 VPS13D FBXW10 ASCC1 NAGLU EMSY CRIPTO RGPD4 CLIP1 APAF1 HTT COL9A2 MRPS33 NHERF2 ACSF3 TRNAU1AP PDE4B NFATC2 ACO2 ZNF106 GGTLC2 ABCA8 CCNO SYNE1 GRIPAP1 GNAQ SEC63 POLG CDC20 AGRN HTRA2 SPINK5 WNT4 NOS2 PELO NOL9 PKD1L1 STT3B TDRD6 ARNT MAGI2 PPEF1 MROH5 NFRKB CEPT1 DLX6 HPD MARVELD2 PCDHGA5 DEFB113 GGPS1 ADGRG5 NCOA1 MAP3K3 LATS2 RYR3 TIPIN MST1R PGPEP1L FIBP TNS1 C19orf44 CKM ESRP2 ANHX MED15 ZEB1 SSC5D SAAL1 SZT2 GAREM2 SLC5A1 NFASC IVD HLA-DRB5 ZSCAN5A RPS6KA2 MEP1B MEOX1 AIRIM SLC12A4 FBRS HES7 GALNT11 CCDC120 NCAPD2 LRP2 MCM10 CD300LB KALRN PPP1R2B NSMCE2 RPL10L USP28 SPATA21 SLC38A1 APOB POT1 NDUFAF1 KCNK10 SLC26A3 TRIM22 DAPK2 PTPRD KIAA0232 ARMH2 BBIP1 TBCE TAS2R30 ASTN2 MED16 THADA RAB36 OS9 SMPX PIEZO2 PRKAR1A KCNH8 HMGXB3 DKC1 TP53BP1 ZNF80 GPR171 CFAP43 ZMYM3 PKHD1 RANBP3 TAP1 C2CD2 ZNF736 TAF12 SLAMF6 IRS2 FRMD4A ADAM7 GMPS TRPM6 KCNA1 TPH1 FERMT1 SF3B1 COL6A5 BEGAIN CSK ITIH1 PHLDB3 SARDH CSGALNACT1 VAV2 MUC5B PCNT GET3 ZPLD1 MEA1 CLCA1 ATP2A2 SYT14 SELE FCHSD2 C6 ACER3 TNN CHRNB2 ZFC3H1 EIF5B GPC4 AMPH GPI SLC35F5 FBN1 KCTD3 YBX1 PLXND1 CHRNB3 SFT2D1 MYH6 RBMXL1 HOXB3 POLR1A EYA4 HYCC1 TADA1 ACTL6A SCARF1 DUSP11 DGKI TANGO6 MYT1L POMT1 TG NUP153 PTX3 EXOC6 NRIP1 MAPKAPK3 DPYSL4 SCYL2 RNF212 SCN11A TMTC4 SUPT20HL2 BAZ1A SMAD2 FAT2 ADAMTS15 ATF4 RIPK4 CYB5A KRTAP5-5 TUFM NBEA RASA1 DHRS9 GAS6 PAX4 GOLGA6L7 KIRREL3 ZNF594 SLC39A2 IL11RA EFCAB8 PRKAA2 TGM6 ARL2 RNF31 MIGA2 ABCD1 NOL8 SLC2A14 GABRB2 CREB3 MLXIP ACADVL CTDSP1 CSMD1 ATG7 C1orf94 CCDC136 ZNF354C FBN2 AARS2 IL1RAPL2 PIEZO1 NUP205 CELA3B FYB2 GPR39 ZBP1 PAH SLC22A7 IL40 ZNF721 LAMB3 HEATR4 SNX5 ZIM3 ABL1 AADAT ADAMDEC1 CHD6 ADAMTS18 POTEF VCL FGR TRIM64B KANK3 SNX27 COL11A2 ICE1 KCNA2 NKX2-8 HGD BOLA1 RBM10 AXIN2 SOX15 FOXP1 UBE2W USP17L2 MAGEF1 OSBPL5 DYNLT3 JMJD6 INO80 EXT1 AP4B1 HCFC2 ARID1B PRIM2 XDH PCDHGA8 ITM2A PMS1 NOTO WBP2NL RIMBP3B OR7A17 HGFAC NF2 VAV1 D2HGDH NIPBL SKIC3 COL12A1 NUFIP1 MSH6 MYO5C IGHMBP2 MKS1 OR51F1 TTC39B FNDC1 PCDH11X NKD2 KCTD13 FXN SAMD7 NAB1 TRAPPC10 ATP6V1B2 ARHGEF11 SGF29 HLA-B TJP3 RRAS KMT5A SLC35E2B PPP4R2 TBC1D3G FKBP6 EWSR1 SMARCE1 INPP4A SUSD1 DEUP1 SPTA1 TAF13 FUCA1 RELB LIAT1 NIPAL3 CELF1 ABCA3 SYNE2 ELOA TRAPPC2 FMN1 CAPN6 GPATCH1 ZFYVE16 LARS1 CLMP SAMM50 ASTN1 KLF1 WDR44 PIK3CD SH2D2A EPB41 COL6A6 RUSC2 SLC45A2 FIGN GMFB WDR11 KMT5C TUBGCP3 RUNX1 DCHS1 PDS5B DIS3L2 MAGEB5 CUBN LDB2 BIRC2 NUP58 TLL2 RETN CNKSR1 ZNF706 USP3 C7orf25 MYO10 SPRR3 CCNF NPM2 RTL1 UBD KCNJ12 POLD3 MAP3K7 ACVR1 RFK SAXO4 NFKB2 PLD6 SLC2A2 PCDHGA6 MYMK DNAH14 B4GALNT1 QRICH2 PLA2G4A IL12RB2 CA8 SLC45A3 DNAH8 TNIK BRD7 MOG GOLGA6B FAM186A LAMC3 RP1L1 ABCC6 GOLGA8M RCBTB1 IL34 NEU1 SOHLH1 POTEC GOLGA8S OR2T4 NHS ANTXR1 PKD1 GNAI3 AGBL3 NAF1 RAPGEF6 MTR OR52E4 DPYSL2 CLTC ILDR1 KCNH1 COX4I2 GRM8 MSL3 INKA2 MYRF DHX37 SIX4 FBXO47 RIMS2 ARHGAP35 P4HTM NDC1 SLC1A7 MT-ND4 AEBP1 CLEC14A TSPOAP1 CENPF LHX1 MEF2C RIN3 MCIDAS TTC28 VSIG4 ATP5MC3 ANK3 SIVA1 GOLGA6L2 GOLGA6L19 GALNT8 RASL11A TRIB2 BMS1 GOLGA2 RPL3L NIPSNAP1 HUWE1 RASGRF1 KIF13B PRAF2 CFAP91 LRRC3B DLL4 ACTR3B AKR1C1 ABCA10 LIPN TFDP3 MUL1 LIPM ZNF132 SNRNP200 COBL ADAR MYEF2 TEX30 RNPEP CYP2F1 NHSL1 SLC9A1 LAMA1 WDR62 NLRP11 TMEM132C EDEM2 TBC1D32 NKX6-3 ZNF142 KRT8 FRYL ABCC1 CDIPT TSHZ1 CORO6 COL11A1 ARFGEF2 ITPRIP CXCL12 MYO1F FCRL5 FBXO24 AHCTF1 SCML4 PRKACB ABCA13 RASL10A CTNNB1 MAST3 TMEM35A TNC MAS1L FREM2 HOXA6 KLHL23 IBSP TRPA1 KMT2A CHD7 CERS1 ITGB4 TCERG1 PEX6 AK2 UBE2Q1 C10orf90 SLC24A5 ZMYM2 PIKFYVE VAV3 PRODH HDAC1 TRAK1 ATP8B4 PTCHD4 ZNF638 QTRT2 TACSTD2 BLM RPTN LATS1 FAHD2B PRR29 NEU2 FAM135A NME6 DOCK1 GAA ACVR2B VWA8 GAD2 ANKRD18B MYH15 C9orf43 SNX13 AQP7 ZNF670 CNTNAP1 OTOP1 PRICKLE4 VAPB OR8B12 NLGN4Y CUX2 TECPR2 ANAPC5 ATXN7 EBF2 NKX2-3 SLIT2 LMBRD1 IFNLR1 OPN1SW CASK MUC16 MYCN MAP3K4 SP140 AP1B1 NUP98 APOBR MT-CO1 MAN2C1 TTC3 SIRPB1 SLC24A4 ANKRD11 NCOA5 ATRX USP10 SLC25A41 CCNB3 ERVW-1 UBR5 FRY DLX3 TRPC5 MELTF POLR2F ZSCAN18 LLGL2 TMC8 LGALS9B NRP2 MUC19 ZNF804A GATM FER1L6 ICAM1 ADCY4 ST6GALNAC6 ILF3 ABCD2 KLHL13 TRNT1 VCF1 GOLGA6C PMEPA1 HNF1B AFAP1 ELOVL2 CDKL2 ST7 PITPNB MCF2L KRI1 ASPRV1 PUS1 CACNA1C GPM6A HLA-A CUX1 TMPRSS13 WWOX AHNAK TMEM68 NCF4 DAP OBSL1 KRT9 TGM5 ZNF814 IL18R1 KLHL5 ATRNL1 UMPS VPS36 TIMM50 LMAN1L RAPGEF2 SHE TOPAZ1 RALGPS1 GPR18 DHRS4L2 TSHZ3 AP1S2 CCDC180 HBP1 ANKRD30A TBL1X SMARCAD1 TRPM7 PRSS50 WDR48 TSC2 TLDC2 EN2 SEMA5A MYH4 TAP2 REST SKA2 RGS9 PI15 WDFY4 ADAMTS7 OR10S1 CFH PTPN6 DISP1 CDK16 L2HGDH CD164 ALOX12 ADRA2A MICA PTH2R MOV10L1 SMPD2 NTRK3 SEMA6A IFNGR2 PLA2G6 SPTBN2 ADGRL4 SPAG6 FAM47C PLXNC1 MYH9 TRIM32 C2CD4C RAB22A FASN TBL3 CFTR RCVRN TRMT2B KIAA1549 SLC6A20 CEMIP TJP1 ZFP62 SVOPL POU2AF2 HACE1 LRP1 EFCAB11 OAS2 FLNC C4A BTBD17 AHNAK2 RILPL1 CNTN5 MXI1 MLC1 SEZ6L GOLGA6L10 CCT4 DIPK2A PLEKHA5 TLL1 HCN2 GNG7 SIPA1L3 CACNA1B GTPBP4 NUP210L ABAT CACNA1E NSD3 NAP1L4 CLCN4 TERF2 TOM1L2 NBPF1 ACOT11 F2RL2 ARPP21 SLC13A2 SH2D4B HEG1 DLX4 SCNN1A SVEP1 MYO15A TMPRSS6 SART1 CUL1 MMEL1 CAST PREPL FANCA NUP107 NAP1L3 FBXW7 NLGN2 ATAD2B MTSS1 C12orf56 ZC3H10 SAMSN1 CYP2A7 HFM1 TMEM169 MIOS IRX3 DNAH11 MUC17 POLRMT FLT4 MYO1D KRAS CCDC28A MAP1A ZC3H7B C1QTNF12 FERRY3 RAB35 PTPRQ MXRA5 SAXO1 USP34 YIPF5 GNB1 PXDN DEF8 PLAA COL7A1 TPH2 POPDC2 HLA-DQB2 RGL1 COP1 TNNI3 SLC38A9 EPB41L1 PICALM KCNG4 CEP152 SHC4 ERGIC3 SMIM20 KRT6A ESRP1 TUBAL3 DMRT1 GON4L AAMP PRMT8 PHC2 TNPO2 ENTREP3 ERC1 TMEM52 ENO2 CHN2 GRID2IP SGSH GTF2A1 EXTL1 SAGE1 F10 OR2AG2 SLAMF7 MAP3K14 FGF17 TNKS OTOF PPRC1 LAMA4 PTPRN2 ZNF701 KMT5B NCF1 OCLN LPCAT4 TMSB4X HIRA GPR161 NINJ2 SLIT3 ZRSR2 ZC3H14 MT-ND2 SLC4A7 CASP2 TLR7 RARS2 ZNF449 DOCK2 DNAH1 DYNLT2B CYB561 HOXD4 ADAD2 FMR1 P2RX7 SMYD3 CCDC83 DNAJC1 SRSF6 INSYN2A FUT3 GRIA3 SPATA31C2 CLSTN3 LGR6 HCAR3 CHTF8 MYO1C WDR76 EME2 STAT1 CCDC88A PRDM16 FOXB2 PLG SLC12A6 NAP1L2 COL1A1 FBXO7 EPG5 ESYT3 EPPK1 PPP5C BIRC6 SHROOM4 TBXAS1 ALG11 ZNF79 NLRX1 SUGP2 TSGA10 SHANK3 EEF2KMT LRRC7 NIPSNAP2 CACNB4 CSGALNACT2 POFUT1 TCP1 VASH1 C6orf89 KDM1A ESPN APEX2 TAF1C CTNNA3 ITGA3 KRTAP9-6 LEO1 PPIL6 ATRIP SLC25A25 APC LRRC27 RBMY1E TTC12 LMOD1 CCDC57 VPREB3 EPC1 ACTN2 ARHGAP44 SCP2 YWHAE BCKDHA TMEM25 TRIM6 SLC14A1 CYP2A13 ZNF620 COPZ2 RTL9 CHEK2 ACOX1 MED24 P4HA3 NLRP2 USP53 MROH7 MAGEB6B GRID2 MS4A10 GLI3 LRRFIP1 CAPN1 RFX3 POM121L12 WNT3 ADCYAP1R1 JAKMIP3 RPS12 DEFB106B HLA-DPA1 URB1 MTRF1 KRT85 ACAD8 SLC29A1 ASGR1 WDR82 ITSN2 TUT4 PMPCA ZXDB OR2T8 NRXN3 SENP2 C2 GALNT15 CNOT2 ADAM30 SLC25A17 DNA2 NTRK2 PFKP MMGT1 ELL CHPT1 CDK18 COL18A1 CDSN AUP1 PROC FOLH1 PCDHGB4 GABRR3 UGGT2 OR51E2 OPN1LW CIMAP2 OR5T3 PTPRH SEMA7A HIF1A TSC1 CACNA2D1 CMTR1 UBE3B DPYD NFATC1 RIMBP2 SIPA1L2 CREBRF ZNF99 LCT TNFRSF8 DYNC2H1 OPA1 SLC25A13 TRIM27 AKR1B10 RBM33 NIPAL4 TRIM69 SLC71A2 CEP70 LYST MT-ND5 SPTBN4 ORC1 NCAM2 GRINA SPAG5 SP4 TREM1 PHKA2 AFG2B SLC24A2 SERPINB5 C19orf84 RBM12B SH2D1B TM4SF5 TUBG2 NID1 DENND2B ARFGAP1 PIK3C2B FOXA1 TNRC6C DNAAF9 DPYS SCN3A SORCS1 TTC8 NAA16 PNPLA3 AHRR ABLIM3 TET2 DDX60L SPATA31E1 NSFL1C TBC1D5 B3GLCT ABCC8 DCAF12L2 MAZ RGPD3 TBXA2R ATP1A2 EPHA7 PCNX4 LAMB4 RAB25 CHD8 PCDHGA2 ZNF385D PAPPA KRT14 USP32 ADCY3 MAP3K19 MYH7B ESYT1 CHMP4C ZNF141 SEC16A CEP43 EPN2 PTPN2 LMBRD2 NOVA1 FGD4 PITPNM3 PARVG DDX56 ANK1 GFI1 NUS1 DHODH GTF2H3 PPT1 PLCG2 STAB1 SLC47A2 THRA NELL2 RBMS2 LINGO4 PHACTR3 MUC4 IFRD1 ABCC5 STOX1 DIAPH3 FAM227B HMCN1 RIC1 DIAPH1 GRK3 CCDC7 CNTLN LRRC49 ARMCX1 TMPRSS11E NASP RNF213 CARD6 CPN1 CLEC4A VPS39 SPATA6L PPP2R2C SETD5 FRAS1 ZNF879 CACNA1H LRCH2 ADCY2 ADAM19 GPLD1 RYR2 CENPN HPS1 RAB11FIP1 KIF15 PXK DISC1 ESRRB DHX8 FUT5 UBR1 RPS6KA5 CLVS1 EML5 UNC45A PACSIN3 MYCBP2 FCHO1 VWDE PATL2 PDE11A VRK1 COQ3 ATP9B RBBP6 USP21 PRB2 TRPS1 CXCR5 ALKBH3 TTLL13 MRE11 KIF21B PIK3R1 ZNF462 EYS MCF2 GJD3 MVP GYS2 NACA2 TMEM63A NDUFS7 PLEKHA6 POTED FAT3 PLA2G4F LPP PARP14 ARGFX RWDD2A EPRS1 SLC32A1 DNAAF5 CFAP52 COPZ1 CDKN1B FOXM1 SERGEF PPP1R15B BRD10 NEGR1 CARF G2E3 ATP6V0A2 SCAF8 BPIFB4 SNRK ZNRF1 GRK5 SLC35A3 PLCXD1 DYNLT2 MSC SEC14L6 ITGA2 PIWIL4 DCUN1D2 BCL9 GBP3 SLC6A3 CATSPER2 ZNF680 UBE4A CDK10 RAPGEF1 FCRL2 UNC79 COL9A3 MPDZ BATF2 HBM FAM20B CPEB1 SORL1 TENM4 ADAM32 SEMA4D PCGF3 SLC22A10 MAN1B1 PRDM15 LMNB2 MAST4 PUDP PDE8A ZFHX4 PRNP SLC4A10 ABCA2 ADGRG2 KRT82 AGAP1 EVPL NRXN2 HECTD3 TPD52L3 CAPN11 ETFB KRTAP13-1 ZNF425 C1orf21 IBA57 CLTCL1 PAX7 DNAH3 TPR PDSS1 ACSL1 MROH2A RBM44 USP17L18 ITK CELSR1 RHOV MMACHC UBE3A INVS ZNF346 TBX4 SNAP23 BTC THAP6 ANXA2R FOXD4L5 ENPP2 EIF3A FAM20A MMP11 CPNE9 IL18BP HAAO TMPRSS11F LZTR1 NKRF PDE4A GTF2IRD1 ITPKB CAMK2B ACP5 TMEM63C NAV3 LRRK1 HERC6 ELP1 NCBP2L TMBIM4 GLT1D1 OPHN1 MFAP5 ACACA ZNF860 FRMD4B ADRA1A MRPL13 TECPR1 PLEKHG3 C7orf57 RAB11FIP4 PKD1L3 BLVRA KDM5A UBASH3B PROCR HINT1 ACSL6 HPSE2 SLC30A3 DNAH17 C21orf140 CEP350 DDX19A KDM6B ADAM29 TERF1 NPHP4 SPRY4 KRTAP5-10 LPCAT2 ST8SIA4 PDHA1 MYO3A RASAL1 CIT COL4A3 TOP2A GIMAP7 FBXO8 KLRG2 CRBN NAGPA COL4A1 CREB3L1 INPP5B MMP15 KLHL7 TNR HK2 TRABD DROSHA TFEB NCOA3 LRRIQ1 PXDNL TLE2 UVRAG CCDC74A FYCO1 PPFIA3 SEC16B NINL SYN1 MACF1 FBXL12 DNAJC13 ZNF551 SH2D3C GUCY2F ERN2 CNOT11 DYSF MOB3A RNF114 ST14 SLC6A5 RNF214 KIF20B ZNF574 FOCAD RGS1 CDH2 ARHGAP26 ZNF229 RNH1 PARPBP YEATS2 ATP7A RCAN1 TMEM132B ZXDA PCDH15 AP3M1 CTNS DRICH1 DGCR8 APEH C6orf62 HSD3B2 TM2D3 DRC9 PIWIL3 MRM2 CNKSR2 VSIG10 CDCA7L CKAP2 ZNF684 EPSTI1 RYR1 CSMD3 BCAN RGL3 ZBTB2 ANGPT1 MAT2B ADA2 MCTS1 INTS1 MON1B MAP2K6 PTK6 DUOX1 ASAP1 FAM13B ANK2 NUP85 SLFN13 NGLY1 CNGB3 NEB MANEAL CSF1R FUS ZGLP1 SLC25A37 CNTN3 WDR27 SHC1 ATP7B SNX17 ANKRD6 REXO1 ALG12 TNFSF13 RAB6C ABCC2 ADCY9 HAS3 EXOC1 SH3BGRL2 SHOC1 GRM3 PTPRB NEO1 IL22RA2 GPR20 CFAP410 STX7 MICAL3 CCL27 TUBGCP5 CFAP46 TRIM15 THBS3 TP53 NR1I2 VNN2 DMXL1 DSCAML1 FSIP2 DHX35 KCNH2 CACNA1D SLC28A3 RANBP2 RPP38 SETX ZNF98 CA9 TTLL8 HIVEP2 SCGB2B2 MRPL43 WDR17 PROM2 UBR4 OTX2 ELP2 COL5A3 ARL3 CAPN14 CDH15 TTC21B LHFPL5 SPTY2D1 ASCC3 DGLUCY UROS TRAPPC1 DNM1L FBXO42 OTOL1 RBM48 ABCA12 SLX4 DNAH5 MTOR CD248 COL5A2 PCDH18 GRIK1 NOTCH3 DOCK4 TTN CSNK1A1 ARHGEF6 MSANTD4 CSNK2A3 FOXJ2 RBM41 SGSM3 OTOGL PHC1 JMJD1C LETM1 TRPC1 OR4C5 SMARCA2 DCAF12L1 NDUFV2 FANCD2 ADAM12 RFPL4AL1 SDC3 TAF5L GAS7 HERC1 ZNF592 HSPG2 ALOX12B CEACAM4 NTSR1 CACNG2 UGT2B17 METTL27 FBLN5 PAF1 COL5A1 FAM47B ICAM5 MYO3B DST ZNF395 ZCCHC9 FCGR2A ORC6 CCAR1 SUOX ATP11A MTNR1B S100PBP HSDL1 STK32C DHX29 TRIM74 PIK3CA LARS2 C1QTNF4 FHL1 ISG20 TNXB PCDHGB6 RGS10 XBP1 ZNF135 OR8U3 AASS MAPT DEFB104A COL6A2 CST2 SHOX ACAD10 BIN2 TNFRSF19 SLC38A6 ATM DDX41 RGSL1 NLRC5 TNFRSF13B CLSTN1 ANKMY1 CALHM1 KHSRP PRPF39 CELSR2 UBXN2B DDRGK1 METTL25 XCR1 DNAH6 UPF1 ZNF398 KLHDC8B DTX2 RABIF ADAM18 GPR137 CTDP1 CSF3 EGLN1 CRELD1 PLXNB3 RPGR ERBB4 NPFFR2 CRYBG3 PLCE1 IL12RB1 LAMA3 ARHGEF9 PRSS54 ANKRD36C CFAP61 MYO1E MON2 ATP1B4 DUOX2 TPK1 PLCB1 LGI2 SMG1 CD209 NRDC WDR7 ENDOV SEC31B USP43 MSH5 PITX1 NUP210 PWP2 MAP3K21 PKP1 HECTD4 ADAMTS17 CLPTM1 MIIP SYT10 BRINP3 ZNF275 ANKRD35 LIG1 GABRE TRANK1 ID1 DOCK7 HEPH LILRB4 ANKRD27 EMC8 NALF1 STARD9 ZNF148 SETBP1 PKP2 NOP14 NOTCH1 GFPT2 DRC4 NCBP1 GNAS CWC27 TUT7 ZNF808 IKZF1 ARHGEF25 ADA ZNF394 MYH10 ASXL3 RFPL4A AMIGO2 TJP2 SCN4A STAG1 MYH2 PRKN SLC25A20 BNC2 RHBDF2 DNMT3L NIPA1 USH2A CSNK2A2 COX6B2 RAB34 UEVLD SPEN CLSTN2 GPHN EXOSC7 NRBP2 CAMTA1 TEX15 FAM153A WBP11 PHEX PHKB G6PD PAK3 DNAJA3 AGPAT4 KPNA7 HTRA1 ALCAM SLITRK3 ZNF57 GOPC PARK7 KIF3A DOCK11 PRPSAP1 MAP2K4 ADCY1 UTY ZBTB44 HMX2
